Paper: PMC4993025
Gene lists read by software from the paper's tables and supplementary files (Rummagene). Names were converted to human gene symbols, whatever the organism studied; row order is not kept.

Column: v1.xml-Table_3-Symbol
Genes (6): ARHGEF7, RAC1, PAK3, PAK1, CDC42, PAK2

Column: v1.xml-Table_4-Reference_Genes
Genes (9): PPIA, GAPDH, ARHGEF7, RAC1, CYC1, PAK2, CDC42, PAK1, PAK3
